Source: Rummagene, which extracts columns of genes from supplementary tables. Genes are given as human symbols even where the study used another organism, and not in the table's order.

Genes (2377): NUDCD2 GRAMD2B CDC42SE2 ERLEC1 ATP6V1G1 ZNF740 SLC23A2 CHIC2 GNG5 TRIM5 SURF2 DCTN4 CNN1 COL4A5 KDM1B STX1A MRPS7 CRTC3 UBE2Q1 TUBGCP2 SERBP1 POLDIP2 SCD RPP30 TNKS UQCC5 HNRNPH1 PPIB RBM4B NCBP2AS2 RHBDD3 LPAR1 BAZ1B SDC1 NSUN6 MAGI1 MRPS23 C5orf22 DIS3 AHNAK COLGALT1 HDAC2 EIF2B5 YWHAZ SMARCD3 CTR9 USP16 FLOT1 DHFR AP2M1 MYDGF WDR43 NUDT4 TMEM237 LARS2 ATXN7L1 RBL2 CENPN ZFYVE27 ANAPC16 HELLS SSH3 TMEM231 CCNB2 CAPN1 CPAP METTL1 TRIM41 DDX41 ARV1 MRPL30 LIN37 ABHD15 MT-CO2 PSMB3 RASSF2 EIF2B3 PIK3C3 PDP2 ZNF445 HACE1 GAS2L3 MARCKSL1 RPL41 KIAA1217 RAMAC INTS13 SDF2 MRPL22 H2AC15 SPC24 UHMK1 BCS1L KDM3A DCAKD PFN1 VPS53 POLDIP3 ME2 STK38 APEX1 CENPU IFI16 LAYN CAPNS1 AXL HOOK3 MED13 H1-5 THOC6 DYM RRP1B ZC3H7A RAB14 ZNF410 FXYD1 DDX31 RPS27A EIF4E2 SIRT2 MRPS11 ASAH2B HMG20B ALG2 TIMM50 YES1 UBE2V1 ZSCAN21 TRIM25 SLC25A17 IFI27L2 RAB11A ARL6IP4 CIAO2A GGH MKKS ZFYVE21 GET3 KLHL7 RECQL ZYX ANKRD12 PHLDB1 ZNF23 EIF5A ABHD13 MPZL1 EPB41L2 SNAPC2 TNFAIP2 NAP1L1 ZCCHC17 GTF2B RPL13 FAU TRAM2 GPX4 RPL10 SKP2 MFAP4 GRAMD2A GYPC ARMH3 ISOC2 PXN PDXK TRIP4 DYNC2I1 TRAPPC11 TPMT FBRS ITM2C ATG16L1 RPAP3 FDFT1 CHMP2A PCBP2 DEDD2 TMED3 WWOX PPP1R14B TMEM176A PRRG1 JTB FNTA SURF4 HNRNPUL1 KIF16B DCAF5 OBI1 SBNO2 GNB1L CHMP5 ATP6V0D1 LYRM1 NSMF ZNF559 METAP2 SETBP1 RFX2 RPL18A EI24 RALBP1 PNPLA8 AMOT CCND3 SENP1 TCIM CCNYL1 IFT56 GNA13 LUC7L3 SMIM20 SLC25A13 LYPLA1 SFPQ ZNF644 PSMD2 CNTROB PDE6D KPNA1 RBBP8 NRP2 THOP1 TAGLN2 INO80C TSPAN3 SPATS2L SLC61A1 TCEAL9 PFKL PDE4DIP CNN3 ARHGEF7 TRPM4 SNX12 USPL1 CNOT8 DHX9 MYO1B RRP8 CCDC86 PRDM5 KIAA1143 WDR37 DNAJB9 STK11 PTGS1 ZNF691 SLC12A4 PPP1R12A RCOR3 CCDC106 SEC16A SET OGFOD1 CDC25B HINT3 FBXW8 NECTIN2 STARD7 VANGL1 PTMA PRDM2 REEP5 BOLA3 SFSWAP RPS6KA2 TIMELESS CSTPP1 GIGYF2 GFPT2 ASCC2 SRRM2 ARHGAP10 ZNF544 STEEP1 TMEM135 MMP14 RPL22L1 OSTF1 TMEM256 RBM8A HSP90AB1 ACTG1 DDX39A UBE2W SAMD1 ZPR1 MRPL20 SYNGR2 HEATR1 RAB3GAP1 HIKESHI RPP40 MAP7D3 POMP PAF1 CD320 PAXBP1 PDXDC1 CFAP97 CCDC149 ACLY DNPH1 UTP3 RPL14 KANK2 AURKAIP1 CHD1L RPS27 DPY19L3 H4C9 P2RX4 CCZ1B ATP6V1D CEP20 KDM2A NOP14 TSEN15 MED9 STX2 DCAF16 E2F3 RAB11B MTF2 GRK5 ATPAF1 PHACTR2 LRRFIP1 H3C2 ABCE1 TGIF1 ZNF138 UQCRB HIPK3 MYO1C PPP1CB TM9SF2 EIF1 CLTA ORC2 ASB6 FOXRED1 CHCHD2 RHOB MRPL14 ATP5MC3 SLC9A1 SYNRG N4BP2L2 USP19 PCMT1 AP5Z1 DUSP12 SETD4 MCFD2 SUMO2 PDIA5 BPGM RPA2 RPS16 ADK EPB41 FKBP4 CNTRL RAB1B UBE4A PLEKHA4 CAPN2 TMEM141 NABP1 RBM17 CELF1 TAF13 TGFBR2 MBTD1 C14orf119 RHEB CHMP1B NRSN2 HDAC5 RACK1 LAMP1 ZNF484 JUN IFITM3 HAUS7 USP12 ZNF737 RASA2 RAC2 ALCAM PLPBP GTPBP4 CLEC2B LARS1 AK6 BRD3 SNX7 TTC14 SELENOT IMMT DCTN1 SCAF4 SRGAP2B CNDP2 ERLIN2 PHB2 ZNF415 ERC1 ATXN1 BABAM1 MYO1D VRK2 RARRES2 RPL22 FLYWCH2 TRIB2 RBBP4 MAGI2 MAGOHB CDC16 ZNF746 SLX4 MDFIC GTPBP1 MGAT1 PTPN12 EXOC2 SYNE2 SRPK1 VPS37C NET1 HSPA14 SREBF2 CDV3 MANBA CAPRIN1 PLEKHO2 CADM4 STARD4 WWP1 NSDHL NUDT9 ITPR3 TIGAR UGDH CCDC14 NR1H2 ZNF33A PRDX5 FILIP1L MOB3C ACP2 ENTR1 STEAP1 TPX2 ACOT9 EIF4G3 ARL4A UBXN2A COX5A THAP1 PHAF1 RABGEF1 CASP4 ZNF470 CCT3 C8orf48 COG5 MT-ND3 PSMD1 B3GLCT C5orf24 CIT PABPN1 NOL11 AP1AR ANAPC11 MCUR1 TBC1D4 SLC25A53 GNAI1 RPL35A MOXD1 AMPD3 BIRC2 FANCI CAMK1 MSH6 ID2 SNRPD3 PHF10 SMARCA4 NCOR1 HYPK ING4 YWHAQ PRKAG1 SMAP1 DDIT4 GPKOW DIP2B ZFYVE19 FTL CTTNBP2NL TPM2 BLVRB NUDT5 RORA LRRC8A WDR12 UCHL1 IK KIFC1 CNP SCNM1 SFT2D2 CEP41 RBPMS UBE2D4 HMGN3 COL4A2 UBE2E3 MCM10 ASCC1 AFAP1 CCDC107 ACO1 UQCRC2 ACTB PROCR CLTB MGLL SPATS2 FANCD2 TCP1 PDGFRL USP48 INTS14 ZBED11 PIP4K2C HEATR5B PHLDA3 CFL1 PRKRIP1 SRF IL6ST CCNQ SMDT1 ERV3-1 RTEL1 TARS1 RHOA PRPF6 SUPT4H1 ZBED6 C1orf35 WDR3 GPX1 KRT8 PSTPIP2 CDKN3 MKLN1 VPS37A YAP1 RPL26L1 CZIB COPA DLG1 HUS1 AGPAT3 TSPAN4 METTL3 NBN COQ6 SPCS1 U2AF2 DHDDS RTL10 NKIRAS2 MT-CYB RAD50 TMEM248 SPATA7 UBQLN1 ANAPC5 HYCC2 HMGN1 TVP23C FKBP7 AFF4 SF1 ZFP3 RPL4 MZT1 RBM39 SLBP PTMS TOMM40 PPP4R3B UCHL5 TMEM132A ELOF1 OSBPL8 BAZ2A UQCRH PRR16 SHMT2 CYTH3 TMEM106C KIF5B TMEM216 POP5 GOLIM4 IQCE GPC1 PAIP1 NAA15 ANP32E NCAPD3 SH3BGRL3 CDKN2C LSM1 FBXW7 TWSG1 FMC1-LUC7L2 TDRD7 TOM1 TEP1 UBQLN4 ARHGEF11 SNRNP200 PRPF3 STK40 DRC8 C5orf15 SSU72 ABHD12 POLR2F LIG3 RC3H1 PTCD1 INTS7 CCDC138 ADAM9 FAH RBM28 ESYT1 CDK5RAP2 ZSWIM7 LDLR KRAS ZNHIT1 ATP2A2 CAMSAP2 HLA-C AIFM2 RAC1 UBE2D3 INTS6L CDK5RAP1 RBCK1 FUCA2 PKNOX1 TSPAN5 ZNF26 TOMM20 PDS5A ORC3 APRT TMEM43 LRRC32 USP44 SLC2A4RG EED POFUT1 MT-ND4 LTBP2 CBR3 LYRM2 RPL23 TRA2B RNASEH2C TMEM60 TCN2 REEP3 PPARG BBLN CSDC2 RNF19A SGCE PTAR1 LSM7 STIP1 TNIK ANGPTL2 ZSCAN26 RPL7 SEC22C ADD1 NT5C2 COG1 COX7A2 PCMTD1 GABARAPL2 ARMCX6 ELOC ECT2 PSMD3 GFPT1 TFCP2 RPL31 PPP4R1 TBC1D24 PLP2 CYBA TMEM164 ARPC1B CREB3 HS1BP3 CCNT2 EPHX1 PARK7 PIGN LAMTOR2 CENPT RANBP2 PGD SEC61A1 POLA1 ZFAND2B IVNS1ABP NSA2 GNAS NRBF2 MINDY4 TMEM38B PPP1R7 ZNF559-ZNF177 COL1A2 SGSH METTL18 CD47 RPL15 RPS29 RRBP1 LSAMP TBCB CD46 HYCC1 ENTPD6 APTX HOXB7 MVD AKIRIN2 SEC63 ARL2BP DYNC2I2 IQCJ-SCHIP1 SLC9A9 SPSB3 CHRAC1 LSG1 NUDCD3 TMEM167A CASP9 ZFPM2 ZNF605 PDZD11 RABGAP1 SKIC8 MAP1LC3A OPLAH UQCRFS1 TOR1B DKC1 WASHC2C MLKL RPL10A HLA-B PSMB6 ITGB1BP1 SLC9D1 LZTS1 C9orf85 PODXL2 BIN3 TUBA1B NONO TXN TSSC4 IGSF3 LYRM7 KIF22 SLC36A4 JAK1 COMMD4 NDUFA10 CHMP1A CHD6 ARAP1 NASP BPHL ZBTB24 ARHGAP6 DCTN2 TMEM108 IFNGR2 KDM1A COX16 DOK4 SCCPDH VPS37B OST4 PGAM1 INVS CRNKL1 RPS17 XBP1 NUP98 CLEC3B RABEP2 MON1B ZNF267 BCAP31 GLE1 MYO18A OXSM FAM107B ZBTB33 TOMM6 MAPKAP1 FAM50A TNS3 GNL3L CSGALNACT2 GTF2H2C DNAJC15 PTGR1 PKN2 SDHC TAF9 MT-ATP6 EIF3C HEBP2 GPR75-ASB3 FAABTP SF3A1 ABLIM3 RABL2B CCDC92 CHTF8 SCARB2 TMEM107 WDFY1 ZFP91 THRAP3 UBA52 RPIA TRMO LRP10 CCP110 UBA5 UBA2 PPP1R14A LNPEP CKLF DMXL1 PSMG1 SLC66A3 ARHGEF18 RCN1 ZNF300 XRN1 MEF2A ZNF687 TRMU LARP6 TBCCD1 TEN1 ZNF32 UBAC1 ASL DNAJC24 CKLF-CMTM1 UBB KLHL20 AHI1 GRIPAP1 UBTF MDN1 UBE2E1 LONP1 TSLIG1 POLR2C ZNF511 POLB STXBP1 GPATCH2 F2R IARS2 IRF2BPL ELMOD2 SELENOH POLR3E ATP6V0B RPS18 NMI TUBGCP3 GULP1 NCBP2 NGLY1 PFDN5 TVP23C-CDRT4 TTLL7 DYNC2LI1 FMC1 NARF TMUB1 ERI3 PTPN11 TPI1 NME4 ARMC1 GFER AKNA PRAP1 ATP5PO NDUFAF4 QKI PPP1CA BUD23 ATXN1L BTBD10 RCHY1 DIP2C PSMA6 ZNF677 HSPH1 VARS1 CCSER2 DNM2 KATNAL1 RPLP2 MDK RPL39L MAP2K5 DBN1 DNAJB2 VPS35L PUS7L FUNDC2 ZNF398 GPC6 TLE3 MAP1S TCEAL4 BGN RTL8B MADD SCN9A SUCO CHTOP GTF2E2 ATP5IF1 UBL7 FAM162A TANK NADK EIF2B2 LRR1 CNTLN MTNAP1 SAMD4B FKBP2 IFI35 RC3H2 PMP22 HDLBP HADHA EMSY ZNF655 TFG SOX8 ING2 SHC1 GAPDH APOBEC3F CENPH YWHAG PAGR1 SFI1 HDIP1 MFAP3 PKIB SAXO6 PHB1 APPL1 CS MYBL2 ZNF134 EIF2AK2 ARMC2 CAMLG TXNDC17 C1orf21 DORIP1 ERI1 ZNF593 MIDEAS RNF113A DYNC1LI1 CDYL MRPS12 MARF1 NBDY NBL1 CYSTM1 MXI1 IMPDH1 CASC3 APIP ABR BMPR1A UBE2K UBXN6 FASTKD5 FBLN5 MICU1 HSF2 OCIAD1 MCM3AP ADIPOR1 TRIP13 NDFIP2 C1orf54 GPALPP1 SLC9A8 ALDH1L2 MRPL18 TNPO1 MRPL21 ZNF622 TM9SF1 GLI3 RPS6KB2 EPN2 H3C12 GRN C19orf53 MRGBP NME1-NME2 KLC1 RGS20 GGNBP2 BRAP BHLHE41 SHLD3 YIPF2 PSMC5 RBM33 CACYBP EME2 RPS6KC1 BEX3 ATP6V0C TP53I11 STAU1 DHCR7 FCGRT NDUFAF5 OBSL1 TXNL4A DEGS1 SOCS4 BBOF1 LAMTOR5 MCCC1 SAFB ANKRD40 SERPING1 NKIRAS1 TUFM NDUFAF8 DDA1 HEMK1 GPATCH3 S100A10 ACAP2 AMZ2 GNAI2 NRIP1 IFT22 CACUL1 WDR45 MYRF USF2 ODF2L FKBP8 RPL27A TPGS1 LTO1 RBM45 HOXA4 MTBP ERICH1 MED10 MAP4K3 NCAPH2 LTA4H NIBAN2 TOP3A NUBP1 LTN1 TAF1B MAGED1 MGA PCTP TP53I3 HSPB6 TBX2 ADAM17 VIRMA PPP2R5C UXT TNRC6B TGFBI SSR3 RNASEH1 CDIN1 H2AC8 AARS1 AATF DKK3 VKORC1L1 PDP1 ARMCX5 VTI1A ATP5F1B BDKRB2 TAF1D XPO1 H1-3 INTS11 GOLT1B KIAA1191 KIAA1586 PSME3IP1 MAGED2 AKAP8L MRPL23 PID1 TCERG1 HP1BP3 BLM FN3KRP ORMDL1 RPLP0 HDAC8 PHF5A PPCDC ALDH7A1 BUD13 ADAR LSM12 CPQ MEF2D GNB1 CLIC1 SEPHS1 EFR3A RPL23A C11orf24 TBC1D22B CEP170 IDS ALG14 MOCS2 PSAP SLC38A1 POLE3 TBCA PPM1B RBFOX2 DDX27 RHNO1 EDC4 EFCAB11 TRIB3 RPP14 TMA16 UGGT1 PGPEP1 PBX2 FDXR MTRFR CLK1 FPGS PIAS4 ZNF581 NOM1 KLHDC4 CLEC16A NIBAN1 CCDC186 TBXAS1 BRIP1 SEC23IP RBM23 CREB1 HNRNPDL CMC4 GABPA ZGPAT ACTR8 PRMT5 FBN1 SIMC1 CANX CCNC CFDP1 DDAH2 ZNF207 ASNS DNAJC18 PPP1R2 AMIGO2 AKR1B1 BTBD9 FCHSD1 ACSL4 DDX46 NDE1 DDX20 TRIP10 IER3IP1 RELL1 AZI2 CSTF2T SUMF2 USP36 SMG6 TACC3 ANKS3 USP39 SMAD5 KRI1 SSX2IP ETV5 PLOD2 ARFGAP2 PDRG1 CLCN3 TMEM184B SUMF1 NQO2 UCHL3 P4HA2 RIOK1 UBAP2L SAP30 GLO1 LUC7L FRG1 CHD4 SSNA1 COMMD10 TFIP11 HIF1A MBD1 ZSCAN12 DERA HSDL1 DDX3X UBE2M PDCD7 TGFB2 KGD4 ETAA1 POP7 POGK DNAJC8 LRRC59 EIF4G1 PPP1R11 CCDC82 ATG3 MAZ ANXA4 TGFB1 ACO2 LTBP4 PCGF1 RHBDD2 MAP4K4 TADA2A TNPO2 UBN2 DDX24 RIC8A COA5 TCEA3 JMJD6 CALM3 ROMO1 STAT3 FBXW4 SMOX RLIG1 MYOF YPEL2 NFX1 MMP2 HDDC2 GNB4 GAR1 PGRMC1 MTAP RBL1 POP1 PPP2R1A NDUFS1 RPL5 KIRREL1 CCNDBP1 TMEM120A NOC2L COA6 PLA2G4A SMAGP ZWINT THOC1 PET100 SF3B4 SEC11A ATP5PF HSPB1 EIF2S1 NCBP3 NCKIPSD SBF2 PHACTR4 CDC42EP4 LRRC57 NCAPG KHDRBS1 CISD1 DNAH14 ENTPD5 AP2A2 ABHD11 NMNAT1 CD63 TNFAIP1 C1GALT1C1 CSTF1 MED30 RPL29 CCDC124 DNAJB11 INHBA STOML1 COX4I1 PDCL3 BLZF1 SRPK2 NOP10 ATL3 SGPL1 MMAB ATP9A IGFBP5 SLC5A3 PIP5K1A UPF2 RNASEK ZNF521 DAGLB ZDHHC6 FAM114A2 PARP2 XIAP NAGK RAVER1 KCTD20 DAZAP2 RPL28 SLC12A5 TIMM23 CHORDC1 FNDC3A HSPE1 ANTXR1 NDUFS4 FUNDC1 PAPOLG SDC2 SEPTIN7 ACOT13 SLC39A6 NTPCR PEDS1 CCDC85B RPS23 H2AX CCDC50 RABGGTB ATP11C HSPA9 CMSS1 WTAP RAB9A JADE1 PUF60 GPANK1 TAMM41 HSCB ZC3H15 HSPA5 WIPF2 TMEM109 LCMT1 RPL37 IFT46 NUP42 WDR44 HEXB MYL12A CKS1B TOX4 SLC7A6 SMAD2 ARRB1 MRPS18A KIF2C BAG2 MPPE1 MACROH2A2 HSDL2 MRPS35 HSPA8 SYVN1 RRP12 RAD9A RIPOR1 CBX6 SLC1A5 PSRC1 PYCR1 VPS51 SEC24C MBD2 CETN2 LGMN NOTCH2NLA H2AC4 PRKAB1 SNIP1 RPL7L1 PA2G4 CLMP RAB2B MED15 DOP1A SLC39A7 ARF1 GOLPH3L PITPNA TMEM45A DCUN1D4 SLC25A12 MRS2 GOSR2 PPME1 AAR2 OSTC TPD52L2 MAPK7 IDH3A UBFD1 AHCYL1 MSMO1 GTF2I ORC6 PIGS ARHGDIA TPD52L1 BCL7B COX7B SKIC2 CCDC125 PEDS1-UBE2V1 CFB PPIL2 MGRN1 TAF6 MYO9A PCYOX1 ANKRD39 CYFIP1 STOML2 NIN HTATIP2 SETD1A BCL7C RPS12 HOXA5 NME2 DNAJB4 CAMK2G CLK3 SPRY4 ALDH18A1 PSMF1 MRPS22 TRMT5 SFMBT2 CBL AAAS EEFSEC NME1 LIMA1 SPCS2 NOL4L SNX3 FBXO5 CRYBG3 SH3RF1 FBXO34 ZNF362 HDAC1 SS18L2 FERMT2 RPL8 ZBTB1 VCF1 DPYSL3 BAALC RIPK1 ZNF841 SEC24A NDST2 RUFY3 SCN1B HIGD1A FAM162B ZMYM6 CCT7 COPS9 UBALD1 H2BC12L BRD7 CDIPT MT-CO1 PEBP1 AKAP8 H1-0 DNTTIP1 HSP90AA1 SLC8B1 MAP3K8 KRTCAP2 NRAS MT-ND5 DNAJC19 LASP1 RSRC2 SF3B5 TAOK2 CEBPZOS TXNDC16 MIEN1 HNRNPU SLC35B1 ADD3 TIMM44 G3BP2 ASNSD1 ARFRP1 FMR1 BPTF GNG12 GLRX5 LENG1 PHTF2 PPP2CA SEPTIN6 MRPL19 CACTIN BANF1 CRTAP ARL6IP6 SLC7A11 PPP1R18 FSAF1 NVL PANK2 ERP44 SZT2 VPS11 ZSWIM1 PXMP4 MIER1 MRFAP1 ZNF518B TOLLIP NDUFA3 DYNLL1 PAFAH1B3 IFNAR2 CCDC93 NDOR1 AP2S1 SVBP BCAT1 CIAO1 ZFP36 MTPN HAX1 VAPA RAD51 MED22 MRPS5 PSME1 PALM ATF4 PAICS PTPRA CTCF MT-ND4L TBCC SNX15 ATRIP CNST TLK2 CYRIB CLSPN PSMB7 CDC27 H3-3A RHOT1 GEMIN2 BCL2L1 RPS10 LRRFIP2 FGFR1 PDS5B UBE2I BHLHE40 PLSCR1 NUP214 CDC73 NUP88 LTBP1 DOCK5 GRB2 TEX10 ILRUN CYB5D2 HSD17B8 CTSL MRPL28 PSMD5 DCAF8 TBC1D13 HSPD1 HHEX ACAT1 MAGED4B ANKRA2 IKBKG RBIS ZC3H11A MCCC2 SHISA4 FRS2 CDC6 KDELR2 RPL30 RUVBL2 FBXO22 RRAS CALR STEAP3 PDIA6 IFT122 CLPP TXNL4B ATP5F1E TIA1 ZNF564 ACOT8 MMADHC SMC6 IMPDH2 AKTIP H2BC12 TLE5 SLC25A11 BTF3L4 NBPF1 DDIT3 PCOLCE ELOB ANKFY1 ERVK3-1 UFSP2 KIF11 SLC35A3 DNAJC27 MAP4 INTS10 MSRB1 CABYR COASY PRKACA RBM26 GLTP DNAJC14 PGBD2 ARF3 PTPN2 AAGAB PIGBOS1 RPLP1 TSHZ3 PPAT MTMR12 GATB ZW10 PIMREG KCTD10 TPM3 TGS1 BRD9 YY1AP1 SNAP47 LMAN2 CHM POLR1B SRP54 EEF1D DHX16 SVIL CMTM6 H2AJ TCEA2 PARG TMEM131L SAR1A ARL9 KPNA4 VRK3 ALKBH3 PRXL2B LZIC KAT8 BCL9L DHX8 SIN3B GBF1 CAPZB KANSL2 CSRNP1 DGKZ RPS10-NUDT3 TSLIG3B PLEC CANT1 REV1 SNX8 RAB23 DNAJA1 COXFA4 MMUT COL6A2 TRMT6 PCMTD2 ELOA TUT7 EIF3D TXN2 MTERF2 TAGLN FAM3A SLC25A39 FGFR1OP2 SIKE1 MRPL4 AHSA1 TOP1 PARP1 CCDC9 CACNB1 ATP5MC1 DIDO1 CYREN RRP1 CCDC32 HGF RPS11 TBP TTC23 MSH2 STX4 NCBP1 COMT LUC7L2 FLNA DDX11 RPL36A-HNRNPH2 ESS2 RPSA BOLA1 RBP1 FBXW11 SGF29 HEXIM1 RFX5 ZC3H8 AQR DNAJC21 GNPTG CAT MATN2 NOAZFP GNB5 EBP PRAF2 CD68 TLE1 BOC KCTD5 DCLRE1C BRD8 ZNF280B COMMD7 ACAT2 RFWD3 KLHL24 TAF12 RUVBL1 NARS2 PEX2 CD248 BTRC ABCF2 ZFPL1 RCAN3 STAMBP GATAD2A SNRPE STMN1 LDHB TNFAIP3 PRPF18 MTM1 FAM76B NEK7 GNPDA1 CRTC1 HGSNAT USP11 CBFB PIH1D1 EXOC3 PKIG PRDM1 STX17 NAA50 HIBADH PAK2 FIBCD1 LSM14A RAD1 MRPL24 MRM2 MAPK1 NACA HMBOX1 GBP3 TAF5L TMEM203 GTPBP2 MORN2 NFKBIA MACROH2A1 NDUFS8 NAA38 TTC32 LPIN2 HNRNPAB RPL36A IQCB1 SGMS1 CENPC ALKBH2 ARL2 PFKFB3 PSMB2 UBE2G1 TAF7 TSPO CDCA8 APOBEC3G MRPL35 CRCP C6orf89 RAB5A SNX2 NDUFB6 NPEPL1 NDUFS3 GSPT1 CEP70 DAZAP1 IPPK TNRC6A YBX1 USP42 GBA2 TNNI3 LRRC1 GDAP2 SPEM1 EHMT2 ARMCX1 TPM1 NUDT21 MRPS6 TULP3 WARS1 CDC37L1 S100A16 ISCA1 ZC3H12C H2AC20 CWC15 ATG9A RPL19 TSTD2 GBE1 KARS1 MRPL51 REXO4 EIF5 DHX15 RBBP5 MTFR1 MBNL1 ZER1 DEDD FLAD1 GLRX3 LAMTOR1 IGHMBP2 SPIN1 RGMB CYB5R1 GALNT2 SMARCA1 FOXO4 RRP15 WBP2 RAB2A TNNT1 RILPL2 UBC RIMKLB ZCCHC9 S100PBP CDK7 C12orf76 CNPY4 ZC3H10 SMS MAT2B ARID1A PYCARD SNRPB2 ILF3 HNRNPA1 ARPC3 RBM41 TJP2 ZNF229 FAP PLEKHG5 BACC1 C11orf58 HLA-A VTA1 HMGN2 ZNF394 TREX2 DHPS HUWE1 NSD1 MAST4 TSN MYADM NR2C2AP PEX13 PDCD5 ALDH6A1 DNAAF2 H2AC25 CDCP1 NDUFV3 SLC3A2 ZNF148 PLEKHH2 SMIM19 MT-CO3 TMX2 ATXN7L2 ACAD8 EMC1 PRRC2A SEC31A GNAI3 IL4R APOL6 NQO1 MIEF1 LDB1 CLTC NAPG FTH1 ILK NAMPT APOL2 MDH2 MFGE8 FAM174C THBS1 HNRNPF OTUD5 CTNNBL1 ACTL6A FBL MT-ATP8 RPL3 TCF7L1 SLC50A1 LMBR1 SHLD2 GUK1 PPP2R1B MT-ND6 ZNFX1 MRPL3 KPNA2 LGALS8 MECR TBCE VPS26C GZF1 NDUFS6 PRR13 DGCR6L UPP1 TUBB SLC35F6 BIN1 CDK5 ITSN1 RLIM IER3 FBH1 ZNF451 RPS9 RPL38 RPS6KA5 SPTLC2 ERGIC3 MTA3 DHRS7 TRAK2 RBM27 CBR1 WDR48 SEPTIN9 TMEM41B RAB3D SOAT1 UNC13B NUP93 LRRC40 STYX RPA1 METTL26 HDHD2 MORF4L1 RPRD1A KLHL8 KLF10 RREB1 SH3KBP1 RPL18 GLIPR2 RPL7A DRG1 RAD51C PTGR2 SETX GEMIN7 TMPO SPART PRRT2 DNAJC17 PGK1 GMCL1 TIMM10B TPT1 ATP7A ZDHHC17 CD9 PCBP1 CAAP1 ALS2 TMEM87A RRAGC SNCA ADRM1 PRCC RASSF1 CCT6A ZNF106 TTC1 NAPA S100A13 VCL NIPA2 PSD3 UNC93B1 PYM1 EIF1AY IGF2BP1 DPM3 SRP14 SERPINH1 SKA1 CPT1A LY96 TRIP12 CABIN1 HAUS5 CBX1 JUNB ZBED4 FECH ZBTB17 SRRT ATP6V1G2 IL11RA GTF2H5 RAB4A SMG1 FXYD5 GNE UBOX5 TALDO1 MCM7 RBM6 RNASEH2A ACBD6 RPL34 CD99L2 NAT9 L3MBTL3 SUPT20H TSC2 RPL37A RPS24 DIABLO NRDC MAPK8IP3 VASN MTFR1L PET117 CHMP6 MAF1 MTREX GSAP COLEC12 RNGTT EMC6 PDCD4 IL1R1 CARD19 ANKHD1-EIF4EBP3 PDLIM4 CCPG1 NUBP2 BAG6 CHUK MAGEH1 URM1 SRPX TPM4 NAP1L4 CYB5B MSL1 TRIM37 TRMT10A ZNF384 ERP29 RAB32 POLR2G DECR2 ERG28 ZNF672 GMPS GINS4 DENND1A DHX34 UXS1 HMGB1 BOD1 NFXL1 MGAT2 PRKCSH ARL8B PRPF4 PRXL2A FAM91A1 POLR2I NRBP1 FHIP2B UQCC3 RPL21 NAPRT FSD1 TAOK1 NIP7 EXOSC1 WASL CBX2 ELF2 CTDSP2 PSMC1 TYMS DYNLRB1 KCTD7 EEF1A1 EIF3G ANKHD1 CUTA SRBD1 TXLNA CDK2AP2 PFKFB4 TMEM179B RPL9 DPM2 MAN1B1 TOR1AIP1 CDH11 EPSTI1 PHYH PHKG2 TRRAP PLXNB2 GNPNAT1 PQBP1 PTBP1 SSBP1 ZFAND3 AP3B1 BCAP29 PELI1 MYL6 DRAP1 G0S2 PIP4K2B BNIP3 PPP1R15A RNF7 ORMDL3 AFF1 EZH2 ZNF417 COG3 HMGB2 LIG1 HSPE1-MOB4 RAD23A SRSF3 AGPS TMEM205 PNO1 YPEL5 ECHDC1 SRSF4 ACAD10 SMUG1 MTMR2 FAM168A SERAC1 ZNF358 ZNF248 BLTP1 C21orf91 TUBB3 UBXN1 GLMN ELL2 GPI ZUP1 TTLL1 AK5 TIMM13 NUP155 COL6A3 SPATA9 UTP25 TMEM263 DYNLT3 SERP1 SAYSD1 TMBIM1 TMEM219 ALAD ATG4C ETV4 TPRKB LMBRD1 CHMP4B RPS15A GLRX2 LAPTM4A CNPY2 LITAF EEF1B2 MTCP1 NDUFAF7 SDR39U1 DYNLT2B KIAA0319L PLEKHJ1 SAFB2 SGCB MLLT3 SLC30A5 PIP4K2A VPS52 PSMA5 UBL5 GALNT5 PSMD9 UBR5 PIBF1 EMILIN1 PSME2 IGFBP4 RBM7 TMLHE TMED2 GART RABGGTA TRAPPC13 GINS1 MRPS21 SCAP ZBTB35 MLH1 MRPL1 B9D1 SPEN TUBG2 PHF6 HMGCL CDC7 ZNF407
Column: KVIR_A_2724626_SM1520.xlsx-Table_S4-Unnamed_6

Genes (37): RPL5 RPS18 RPS4X RPL23A RPL26 RPLP2 RPS9 RPS27A RPL17 RPL22 RPS2 RPL36 RPS15A RPL36AL RPL14 RPS10 RPL10A RPL41 RPL11 RPS14 RPL9 RPL18A RPLP1 RPL15 RPS17 RPL13 RPS8 RPL28 RPLP0 RPL6 RPS3A RPL23 RPL19 RPL27A RPL37 RPL39 RPL8
Column: KVIR_A_2724626_SM1510.xlsx-Table_S6-Table_S6_PRO-seq_Analysis_of_RPGs_Changes_in_TSS_Distribution_and_Enrichment_at_TCT_Motifs_Following_HCMV_Infection

Genes (55): RPL34 RPL37 RPL7L1 RPL3 RPL12 RPL7A RPL23A RPS5 RPS17 RPL10L RPP25 RPS14 RPL18 RPLP0 RPS2 RPL4 RPL39 RPS12 RPL13A RPS21 RPL22 RPS8 RPL8 RPL36A RPL5 RPS27 RPL27A RPS3 RPLP2 RPL10A RPS4X RPS15A RPS18 RPS27L RPL22L1 RPL27 RPS13 RPSA RPS3A RPLP1 RPS25 RPL9 RPL23 RPL31 RPL17 RPL15 RPL13 RPS27A RPL7 RPL21 RPS6 RPS23 RPS16 RPS19 RPL18A
Column: KVIR_A_2724626_SM1503.xlsx-Table_S8-Table_S8_RPG_mRNA_and_protein_expression_determined_by_RNA_seq_and_LFQ_M

Paper: PMC13556955
